Paper: PMC11405519
Gene lists read by software from the paper's tables and supplementary files (Rummagene). Names were converted to human gene symbols, whatever the organism studied; row order is not kept.

Column: 42003_2024_6866_MOESM6_ESM.xlsx-TargetScan7-Ortholog_of_target_gene
Genes (575): ATG4B DCX FAM76A TBC1D25 NRXN2 PRKD1 FBLIM1 PKP4 SMC6 FBXO41 KMT2D MGAT4A ATP2B4 TMEM231 NR4A2 C1QL3 MRAS SLC2A4RG USP31 ATXN7L3 MAP3K7CL GRHPR MYO1C CDC25A ARHGAP1 ARPC4-TTLL3 PDE3A HNF4A SNX15 HOOK3 PTPRM C3orf70 FAM167A GHDC TM7SF3 CTRC ACTR1A RFX3 LGI1 GOLPH3L ZNF579 AP1S2 PPFIA1 ARID4A CBFA2T3 SPRY3 MRPL52 VAT1 AGAP2 MAZ PSD3 CUEDC1 CAPN5 RALGDS ASPHD2 XPO5 PPARGC1B KIAA1217 RIMOC1 GRHL2 TMEM109 PLOD1 AP5M1 GIGYF1 MARCHF8 SCN1A ADD2 KCNK3 PHF19 CTNND2 ACBD3 SLC2A13 DPYSL4 CSTPP1 MCIDAS SEMA4B LDHA G6PC3 SGPP1 TANC2 TPD52 PRPF38B USP54 MGAT5B ABTB3 WDR37 PRKACB ARID4B SIDT1 SURF4 SPOUT1 SYT1 ATXN7 TMEM134 FNDC3A TNRC6B MTUS1 POMGNT1 VAMP2 DAB2IP SERPINE1 ABHD4 SMTNL2 NAV1 JPH3 HTR2C GLCE MYCN PTPRD ERGIC1 ZMYM4 SGSM2 GDAP1L1 SP2 UCK2 RANBP10 NCEH1 GNAQ BCL11B MAP1A PDGFRA DAAM1 CTNND1 SPRY1 RALGPS2 ORMDL3 OSGIN2 DLL1 POU2F1 GPR22 HYCC2 FAHD2A RRAS2 UHRF2 SEH1L SIDT2 CSF1R LHX9 ZNF207 SPCS2 NSMCE4A ADAM10 TMEM255A LTBP2 PIP5K1A NDRG4 PEA15 PPP2R3A NTN1 SEC16A UNC13C YY1 GRM7 LYST NAA50 BNC2 CNTN2 ANP32B CASP2 ZBTB20 TMCC3 CACNB3 AGO4 ZDHHC23 PRRG3 KCND3 PNOC SPEN RTTN CLCN3 SLC8A1 TOB2 SNX30 TBL1XR1 ADCY5 PPT2 CORO1C FLOT2 SPTBN2 MAP2K1 RGS7BP SLC12A2 STAC2 ERP44 CNTNAP1 HSD17B8 PEG10 TSPAN18 ZCCHC17 SEMA4F SATB1 PAOX LHX2 LMAN2L TRANK1 ELOVL6 C8orf58 EEA1 ZDHHC16 LCMT2 CACNB1 COPS7B PODXL PPP6C LOXL3 MSL2 STX1A B4GALT2 CHMP7 GMNC ARHGAP26 PROX1 WSCD2 MCFD2 INPP5K ASCL1 PITPNC1 CACNA1E DIXDC1 PPM1L B3GAT1 LGR4 INA GAB1 TBCK ERC1 TNRC18 CSNK1G1 DGKH GATAD2B ONECUT2 AMER1 JAG1 LIN54 ZC3H4 SLC6A17 HSPA1B MAPK1 NAV3 PPP1R11 ACSL1 CRTC1 FRK CRHR1 TRARG1 CDH4 NETO1 GPR85 CAPN6 TTC19 LYPLAL1 PCDH1 LMAN1 TMEM200B RARB NOS1AP COL12A1 ANK2 SHANK3 ADGRG2 SEPTIN7 STX17 XYLT1 UBN2 CNOT6L ATG9A WNT1 MDM4 SERPINF2 MAPT HNRNPA1 NOTCH1 TAF5 PPP1R16B ISY1-RAB43 ASB1 APH1A SHKBP1 DNAJC16 CTDSP2 DGKZ PGM1 PIP4P2 GABRA3 ADO SLC6A1 IQGAP3 ADGRL1 WAC PPP4R2 ADAT2 CEP170B SFMBT2 ADIPOR2 ZIC5 AREG SHISA7 ARMC7 SLC35G2 ANKFY1 MLLT3 NECTIN1 RAB43 PARM1 FRMD4A AFF4 ZNF423 BCL2 TCF12 KLHDC8A YTHDC1 POFUT4 CCNE2 RPS6KL1 HK1 TBC1D30 NUMBL TERT PLEKHG3 ZNF593 AHCYL2 UBE2G1 NUDT16L1 KITLG SCML2 TENT5A E2F5 NEK9 RALGPS1 TMEM216 GRIN2B RNF213 CPEB2 SCN2B ZFHX4 ACOT11 PDCD4 PURB FOXP1 MINDY2 BMP3 LMBR1L ATOH1 WDR91 EPN2 SATB2 WASF1 TMEM164 ILRUN GREM2 TFDP2 CACNG2 SLCO3A1 GABRB1 AXL NSD1 GNAI2 SLC27A4 CHL1 PDK2 FNDC8 ROCK1 SEMA4C RAB21 GPR158 KCTD16 ZNF644 SVOP SMIM30 POGZ FUT8 TM9SF3 ABR CREBRF PACS1 ALDOA PGRMC2 RGS17 TMUB2 PAN3 FBXO30 CPLX2 GFRA1 CNTNAP2 TGIF2 E2F3 MTA2 LIMD2 RRAS RNF152 GRID1 CNOT6 TRPM3 ZNF281 ASIC2 MYRIP TMED8 NPNT RIC8B PALM2AKAP2 RAP1GDS1 PRMT2IP HCN3 SOCS4 SPRN FOXN2 RTN4RL1 ZER1 BAZ2A SYNJ1 MPP2 DCP1A RWDD1 DORIP1 SIPA1 PGAP4 RHOV MCTP1 FGD6 FAT4 ERN1 CCDC88A MTMR14 CASTOR2 BRINP1 PLEKHH2 CA7 ACSL4 INHBB ZDHHC17 GAS1 CANT1 ESRRA NUP35 MET GLRA3 TTPAL RNF44 SLC44A2 SLC30A3 METAP1 CAMK4 NDST1 SLC23A3 PTPN4 SPRED1 OTUD7A BRPF3 TMEM184B SOX12 BCL9L RRAGD HDAC1 GABRA4 SNX12 PTCHD1 SEMA5B DMAC2L GMFB FBXO10 RELN CERS6 STAT6 GPR26 SIX3 PER2 SYVN1 RDH11 RPS6KA4 GPR12 TRIM41 IKZF1 SBK1 THTPA LDLRAD2 PLCG1 RET SHOC2 DDX17 HECW2 CAMSAP1 CACNA2D2 SMIM15 SOX4 ST8SIA3 LEF1 TOM1 CDC40 SLC25A27 EVX2 KCNH7 UBP1 KLF7 LZTS3 ANK3 ZNF641 ELMOD1 CNTD1 HNF4G NFE2L1 BMPR2 TSLIG2 ANKRD52 ALCAM STRN3 DBNL LHFPL4 FUT9 RAB11FIP4 FOXG1 ADAM22 PARP8 DMXL1 SAR1A UCN2 TMEM97 MPPED2 ITK SACK1H PKIA C6orf120 CHD1 TMOD2 CELF3 IGFBP3 SEC22A JADE2 SLC7A2 MYO18A CALCR FNDC3B SLC25A23 MAGI2 ZNF275 SEPTIN3 JMJD1C ITCH FRMD5 PAX5 FOXJ2 RTF1 RAI14 RRAGC ARHGAP39 PGF ZNF282 VWA5B2 PITPNM2 OXSR1 USP24 NEUROD2 MED29 RORA NRIP3 MINAR1 SRPRA ITSN1 BLTP2 CLOCK POU3F3 FOXN3 MIDEAS LONRF3 GNAO1 USF1 EML5 CCND1 KLF4 EVI5L RIMS3 AP1B1 PLA2G15 NONO SDHC TOX
